Paper: PMC12812748
Gene lists read by software from the paper's tables and supplementary files (Rummagene). Names were converted to human gene symbols, whatever the organism studied; row order is not kept.

Column: fmed-12-1712877.nxml-Table_1-Mutated_gene; Table_1.xls-0-Table1_Comprehensive_information_on_MDS-related_mutated_genes_2_14-16
Genes (7): ASXL1, BCOR, DNMT3A, EZH2, RUNX1, TET2, TP53
